Paper: PMC11467566
Source: Rummagene, which extracts columns of genes from supplementary tables. Genes are given as human symbols even where the study used another organism, and not in the table's order.

Column: mmc1.pdf-0-Gene
Genes (5): GAPDH, MMP13, MMP3, MT-CO2, NOX4
